Paper: PMC3022924
Gene lists read by software from the paper's tables and supplementary files (Rummagene). Names were converted to human gene symbols, whatever the organism studied; row order is not kept.

Column: 1471-2164-11-722-S6.XLS-Sheet0-Table_S6_The_gene_list_for_Network_1_NF-kappaB
Caption: further identify the network at 8 hours post Salmonella infection. Network 1 consists of 2**6**  Additional file 6The gene list for Network 1, NF-kappaB. List genes interact directly with NF-kappaB transcription factor  Click here for file
Genes (26): ANXA1, ANXA2, BEX2, CAPN10, CD69, CITED4, ENG, GLRX3, GPX1, HSPG2, IFITM2, IL18RAP, ISG20, ITGB1BP1, MUC1, MX2, NUAK2, PAX8, PLAC8, PLB1, PYCARD, RPS13, RPS14, S100A1, TNFAIP2, TRIP6

Column: 1471-2164-11-722-S17.XLS-Sheet0-Table_S17_The_gene_list_for_Network_4
Caption: a regulator of other transcription factors. As shown in Figure 8 and Additional file **17**  Additional file 17The gene list for Network 4. The network 4 in central positions and consists genes that are all positively regulated by NR3C1  Click here for file
Genes (35): ATG4B, BRWD1, CIDEC, CLP1, DCAF12L1, DEAF1, ECD, EEFSEC, ELMOD3, ERAL1, FASTKD1, HEXIM1, JADE1, LAD1, LDB1, LMO4, MAEA, MSRB1, NR3C1, PCF11, PDCD7, PDCL3, POGK, PPP3CC, PPP3R1, PSMG2, RBMS2, RBMS3, RRAGA, RRAGC, TSEN15, TSEN2, TSEN54, TTPA, WDR37

Column: 1471-2164-11-722-S15.XLS-Sheet0-Table_S15_The_gene_list_for_Network_2
Caption: DEGs genes that are all regulated positively by IFN-γ (Figure 6A and Additional file **15**)  Additional file 15The gene list for Network 2. Network 2 presents IFN-γ in central positions and consists of 35 DEGs genes that are all regulated positively by IFN-γ  Click here for file
Genes (27): AIF1, ARAP2, CD274, CHAC1, CYSLTR2, DPAGT1, F11R, F2RL2, FHL5, GBP5, GSDMD, H6PD, HCAR2, HERC6, IFNG, IL19, IL1RN, IL4I1, IRGM, MOV10L1, NAPSA, PTPRB, RRAGD, RTP4, SLC15A3, STX11, TMEM50B

Column: 1471-2164-11-722.nxml--SL1344_infection_at_8_hr
Caption: genes in every infection group to identify the specific responses induced by Salmonella-infection (Table **1**)  Top-differentially expressed gene list at 8 hours and 4 days post-infectionGene NameCYP2C18CES1CES3NOVB3GNT6SSTR1ARHGAP20ODF3BSULT1A1CYP4B1
Genes (8): ACOT9, CAPG, FBXW12, FDPS, IMPDH2, RETNLB, SERPINB12, TIPIN

Column: 1471-2164-11-722.nxml--Unnamed_2
Genes (9): EDN2, EMX2, PLK3, SGK1, SLC37A2, SSTR1, TGFBI, TP53INP1, TRDN

Column: 1471-2164-11-722.nxml--Unnamed_4
Genes (9): CCL8, CXCL5, GBP4, LCN2, LRG1, LTF, NOS2, S100A8, S100A9

Column: 1471-2164-11-722.nxml--Unnamed_6
Genes (9): ARHGAP20, B3GNT6, CES1, CES3, CIMAP1B, CYP2C18, CYP4B1, SSTR1, SULT1A1
